Paper: PMC10121712 (part 4 of 38)
Source: Rummagene, which extracts columns of genes from supplementary tables. Genes are given as human symbols even where the study used another organism, and not in the table's order.

Column: 41467_2023_37437_MOESM13_ESM.xlsx-r_IN_ADADvsCO-Unnamed_0; 41467_2023_37437_MOESM13_ESM.xlsx-r_IN_ADADvsCO-gene
Caption: each cell type. Conversely, TREM2 samples have more overexpressed than underexpressed genes (Supplementary Datasets **10**)  Supplementary Dataset 10
Genes (415): ABHD13 ADAMTS2 AEBP2 AGAP3 AHI1 AHNAK AK8 AKAP11 AMDHD2 AMER2 ANKS3 ANO6 APOOL AREL1 ARGLU1 ARHGAP5 ARPP19 ARSG ATF6 ATOSA ATP11C ATP6V0D1 B3GALT2 B3GAT2 BAIAP2 BBLN BBS10 BCAS3 BCL2L11 BDH1 BEAN1 BICRAL BLTP3A BMI1 BMPR2 BNIP3L BRAF BROX BSG BUD31 C14orf132 C1orf21 CACNA1I CALN1 CATSPER2 CBFA2T2 CCDC24 CCP110 CCPG1 CDC14B CDHR3 CDKL1 CDKN1B CEBPB CELSR2 CENATAC CEP126 CEP290 CES4A CGGBP1 CHD3 CHRDL1 CIRBP CKMT1B CLEC2L CLTCL1 CNTN1 CPLX3 CPNE6 CRELD1 CRLF3 CTDSP1 CTDSP2 CTR9 CXCL14 CXXC4 CYFIP2 DACH1 DCAF1 DCHS2 DCLK1 DEPTOR DHDDS DHTKD1 DHX57 DNAJA1 DNAJB1 DNAJC27 DNM1L DNM3 DOCK9 DOK6 DONSON DPF1 DPH6 DST DTNB DUS2 EEPD1 EFNB3 EGFR EIF5A ELAVL4 ENTPD5 ERCC3 ESF1 ETFA ETV5 EVA1C EXD3 EYA4 FAAP100 FAF1 FAM153A FAM43A FAM76A FAM81A FGF13 FLYWCH2 FNBP4 FOCAD FOSL2 FOXO1 FSTL5 FUT9 FXR2 GABRA4 GABRA5 GALNT17 GAPVD1 GFAP GIPC1 GOLGA8A GOLGA8B GPATCH8 GPR12 GPR27 GPR85 GPRIN1 GRAMD1C GRIA2 GRIA4 GRIK4 GRINA GRK4 GTF2IRD2B H1-10 H2AC6 H4C3 HCN4 HDAC8 HDGFL3 HERC1 HGSNAT HIVEP2 HMBS HNRNPL HP1BP3 HPCAL4 HS3ST5 HSPA13 HSPA8 HSPB1 HTR2C ICA1 IFIT5 IFT38 INAFM1 INPP5A IQCK IQUB IRF2BP2 ITGB8 KCNA2 KCNJ3 KCTD12 KIF1A KIFC3 KLF15 KLHDC4 L2HGDH LAMB1 LAMTOR1 LBR LCORL LIFR LIMA1 LIN7A LRCH3 LRIG1 LRRC7 LUZP1 LZTS3 MAP1A MAP1S MAPK8IP1 MAPK8IP2 MAZ MBOAT7 MCL1 METTL24 MGAT1 MIB1 MRFAP1L1 MROH1 MSI2 MTFMT MZF1 NCAM2 NCDN NDUFAF2 NFATC2IP NFIA NFX1 NIPSNAP2 NMNAT1 NOMO3 NPIPB11 NR2C1 NRIP3 NRXN2 NTNG1 NUDT11 NUFIP2 NVL P4HTM PACSIN1 PAPOLA PCSK1N PCSK7 PDE10A PDGFD PDPR PDZD4 PEA15 PEG10 PELP1 PHACTR3 PHF2 PHF3 PI4KA PIGL PIGU PIP5K1A PIP5K1C PISD PKD2 PLCG2 PLPPR2 PLXNC1 PMEPA1 PNMA3 PNMA8A PNRC1 POLN POM121C PPP1R15B PPP1R9B PPP6R2 PRIM2 PRKAR2B PRKD1 PRKN PRKRIP1 PRRT1 PRUNE1 PSD2 PSIP1 PSMC1 PSMD10 PTGES3 PTMS PTOV1 PTPA PTPN13 PURB PXK QTRT1 RAB6B RABEPK RAD54L2 RASGEF1B RASGRF2 RBFOX2 RBM3 RBM6 RCOR3 RDH11 RFT1 RGMB RHBDD2 RIF1 RIMS3 RMND5A RNF125 RNF6 RNFT2 RNMT RNPEP RPL18 RPL27 RPL27A RPL3 RPL37A RPRD2 RPS18 RPS2 RPS5 RSAD2 RTF1 RYBP SARM1 SBDS SBK1 SDHC SEM1 SFI1 SH2B1 SHC3 SHLD2 SLC13A3 SLC25A37 SLC26A3 SLC27A1 SLC32A1 SLC35F4 SLC6A8 SLC7A6 SLITRK4 SNX31 SNX4 SOX12 SPDYE16 SPDYE3 SPESP1 SPRED2 SPRYD3 SRGAP2C SRPK2 SSTR2 STIP1 SYN1 SYNE1 SYNGAP1 SYT11 SYT12 TAF15 TAF4B TANGO6 TARBP1 TBKBP1 TEFM TENM4 TEX15 TFCP2 THRA TIAL1 TIMM23B TIPE3 TLCD3B TLE3 TMC7 TMCC1 TMEM132D TMEM25 TMTC2 TNRC6A TOX TPM3 TPPP TPR TRIM9 TRIP4 TRMO TSPYL1 TTF1 TUBGCP5 TVP23B TXNDC11 TYW1 UBA52 UBL3 UBQLN4 UBTF USF2 USP40 VEZT VMP1 VPS9D1 VSTM2L WBP2NL WHRN WSB1 WWP1 XPO1 XYLB YWHAG ZBTB33 ZCCHC12 ZFP14 ZFP37 ZFR2 ZNF135 ZNF140 ZNF215 ZNF329 ZNF385A ZNF439 ZNF483 ZNF518B ZNF519 ZNF562 ZNF638 ZNF706 ZNF821

Column: 41467_2023_37437_MOESM13_ESM.xlsx-s_IN_ADADvssAD-Unnamed_0; 41467_2023_37437_MOESM13_ESM.xlsx-s_IN_ADADvssAD-gene
Caption: each cell type. Conversely, TREM2 samples have more overexpressed than underexpressed genes (Supplementary Datasets **10**)  Supplementary Dataset 10
Genes (2126): AAAS AARS2 AASDHPPT ABCA10 ABCA12 ABCA3 ABCA5 ABCA8 ABCB10 ABCC10 ABHD13 ABHD18 ABLIM2 ACAA1 ACAD10 ACAD9 ACADSB ACBD4 ACCS ACKR1 ACO1 ACOT2 ACOT6 ACP2 ACSBG1 ACSM1 ACTR1B ACTR3B ACTR3C ACTR5 ACTRT3 ADAM8 ADAMTS14 ADAMTS6 ADAP1 ADCK1 ADCY2 ADCY7 ADGRD1 ADGRE3 ADGRL3 ADHFE1 ADK ADO ADRM1 AEBP1 AEBP2 AGAP3 AGAP9 AGBL1 AGBL3 AGBL4 AGO4 AHCTF1 AHI1 AHNAK AHR AHSA1 AIF1L AJM1 AK8 AKAP11 AKAP6 AKAP8L AKR1A1 AKR1C1 AKR1C3 ALDH1A1 ALG2 ALG6 ALG8 ALKBH1 ALKBH3 ALKBH7 ALMS1 AMDHD2 AMER2 AMH AMY2B AMZ2 ANK1 ANKFN1 ANKFY1 ANKHD1-EIF4EBP3 ANKMY1 ANKRD12 ANKRD13A ANKRD13C ANKRD27 ANKRD44 ANKS3 ANKZF1 ANLN ANO10 AOAH AOPEP AP1S1 AP5Z1 APBB1 APC APH1B APIP APOA1 APP AR ARF6 ARFGEF2 ARHGAP21 ARHGAP26 ARHGAP45 ARHGAP5 ARHGEF1 ARID5A ARIH2 ARK2C ARL13B ARL17B ARL5B ARLN ARMH3 ARPP19 ARRDC1 ARSG ARSL ARX ASB16 ASH2L ASIC2 ASL ASMTL ASPH ATAD3C ATAD5 ATF2 ATF3 ATF5 ATF6B ATG14 ATG16L2 ATG7 ATP2B2 ATP2C1 ATP5F1D ATP5F1E ATP6V0B ATP9B ATR ATRN ATXN3 ATXN7L3B AUP1 AUTS2 AVL9 AZIN1 BABAM2 BACH1 BACH2 BAD BAG2 BAG3 BAIAP2 BATF3 BAZ2B BBLN BBOF1 BBS10 BCAR3 BCAS3 BCL2L13 BCL7A BCL9 BCR BDH1 BEAN1 BEND4 BEND6 BHLHE41 BICD1 BICDL1 BICRAL BIN1 BLCAP BLTP1 BLTP3A BMI1 BMPR2 BNC2 BNIP2 BOD1 BOK BORCS5 BPHL BPTF BRAF BRAT1 BRCC3 BRD2 BRINP3 BST2 BTAF1 BTN2A2 BTN3A1 BTRC BUD31 C10orf143 C11orf68 C12orf57 C15orf61 C18orf54 C1QTNF1 C1QTNF4 C21orf58 C21orf91 C2orf69 C2orf92 C4orf46 C5orf24 C5orf34 C9orf153 CABCOCO1 CACFD1 CACNA1A CACNA1B CACNA1C CACNB2 CACYBP CALD1 CALM1 CALM3 CALN1 CAMK2N1 CAMKV CAMSAP2 CAMTA1 CAP2 CAPRIN1 CASP7 CAST CATSPER2 CATSPERE CAVIN4 CBFA2T2 CBFB CBX4 CBX5 CBY1 CC2D1A CCDC117 CCDC121 CCDC142 CCDC170 CCDC18 CCDC191 CCDC200 CCDC24 CCDC57 CCDC59 CCDC85B CCK CCM2 CCNA2 CCNB1IP1 CCNG1 CCP110 CCPG1 CCSAP CCT3 CCT4 CCT5 CCT6A CCT8 CCZ1B CD22 CD81 CD96 CDAN1 CDC14A CDC34 CDC7 CDH3 CDH4 CDH9 CDIP1 CDK18 CDK2AP2 CDK5 CDKN1B CDKN2AIP CDKN2C CDKN2D CDR2 CEBPB CEBPG CENATAC CEND1 CEP126 CEP131 CEP164 CEP170 CEP290 CEP68 CEP83 CEP89 CERS6 CES2 CES4A CFAP20 CFAP20DC CFAP221 CFAP58 CFL1 CGGBP1 CHAC1 CHCHD1 CHFR CHL1 CHMP5 CHORDC1 CHPF2 CHRD CHRM5 CHRNA5 CHRNA6 CHST1 CHST12 CHTF18 CIB1 CIP2A CIRBP CITED4 CKMT1B CKS2 CLASP2 CLBA1 CLCN5 CLEC16A CLEC2L CLIC4 CLK1 CLSTN1 CLTB CLTCL1 CLU CLVS1 CLYBL CMC2 CMTM8 CNMD CNNM2 CNOT10 CNOT11 CNOT2 CNOT6L CNPY1 CNPY4 CNRIP1 CNTN1 CNTN2 CNTN6 CNTNAP3 COA1 COG7 COL10A1 COL20A1 COL21A1 COL28A1 COL9A1 COPG2 COPRS COQ4 COQ8B CORO6 COXFA4 CPEB4 CPLX2 CPOX CRB2 CREB3 CRIP2 CRLF3 CRYL1 CRYZ CSDC2 CSF1 CTBP1 CTC1 CTNNA1 CTXN1 CUX1 CUZD1 CWF19L1 CWF19L2 CXXC4 CYB5D2 CYC1 CYFIP1 CYP39A1 CYREN CZIB D2HGDH DAAM2 DAB1 DACH1 DAP DBP DCAKD DCBLD2 DCC DCDC2C DCK DCLK1 DCP1A DCTPP1 DCUN1D1 DCXR DDHD2 DDIT4 DDN DDX5 DEDD2 DEF8 DEGS2 DENND2B DENND4C DENND6A DENND6B DEPTOR DERL1 DGKQ DHDDS DHFR DHTKD1 DHX32 DHX57 DICER1 DIMT1 DIPK1A DIPK2B DIRAS1 DIRAS2 DIS3L DLEU7 DLG5 DLGAP1 DLGAP2 DMAC2L DMKN DMTN DNAAF9 DNAH1 DNAH12 DNAI7 DNAJA1 DNAJA4 DNAJB1 DNAJB2 DNAJB6 DNAJC11 DNAJC16 DNAJC5B DNAJC6 DNAJC9 DNASE1L1 DNM1L DNM3 DNTTIP2 DOCK5 DOCK9 DOHH DONSON DOP1B DPF1 DPH6 DPH7 DPP6 DPP8 DPY19L3 DPYSL2 DRAM1 DRC1 DRC4 DRC9 DSEL DSN1 DST DTNA DTNB DTWD2 DUS2 DUSP3 DUSP7 DYNC1I1 DYNC2I1 DYNC2LI1 DYNLL1 DYNLL2 DYNLT2 EBF4 ECHDC1 EDNRA EEF1A2 EEF2 EEF2K EEFSEC EFCAB11 EFCAB3 EFCAB6 EFHB EFNB3 EFR3B EGR1 EHBP1L1 EHD2 EHD3 EIF1 EIF1AX EIF1B EIF2AK1 EIF3G EIF4E1B EIF4G2 EIF4G3 EIF5 EIF5A ELAPOR1 ELAVL3 ELAVL4 ELK1 ELMOD3 ELOB ELOVL5 ELP4 EMILIN2 ENGASE ENHO ENKD1 ENO4 ENOSF1 ENOX1 ENSA ENTPD5 ENTREP3 EPB41L5 EPN1 EPOP ERC2 ERCC3 ESAM ESR2 ESYT1 ETFA ETFDH ETNK1 EVA1C EVC2 EXD3 EXOC6 EXOC7 EXOC8 EXOSC2 EXT1 EYS F13A1 FA2H FAAP100 FADS6 FAF1 FAIM2 FAM120AOS FAM149B1 FAM153A FAM174C FAM184A FAM199X FAM217B FAM222B FAM234A FAM43A FAM47E FAM76A FAM78B FAM81A FAM89A FAM8A1 FANCA FANCL FANCM FAR2 FARP2 FBLL1 FBN2 FBN3 FBXL18 FBXL4 FBXO16 FBXO17 FBXO31 FBXO45 FBXW8 FDPS FEM1B FGF18 FGF22 FGF9 FKBP2 FKBP4 FKBP8 FKRP FKTN FLNC FLRT2 FLT3 FLYWCH1 FLYWCH2 FN3K FNBP1 FNBP4 FOS FOSL2 FOXN3 FOXP2 FREM1 FRMD4A FRMD5 FRMPD4 FSIP1 FTCD FTL FUBP1 FUT2 FUT9 FXR1 FXR2 G3BP1 GAB2 GABPB2 GABRA6 GABRG1 GAL3ST1 GALNT11 GALNT12 GALNT17 GAPDH GAPVD1 GAREM1 GATM GBE1 GDPD1 GEMIN8 GEN1 GET3 GFAP GFER GFRAL GGT7 GINM1 GIPC2 GIT1 GIT2 GJC2 GJD2 GK5 GKAP1 GLE1 GLRA3 GLT1D1 GMFB GMIP GMPR GNA12 GNAO1 GNAS GNAZ GNB1 GNG3 GNPDA2 GNPTAB GNS GOLGA8A GOLGA8B GOLM2 GON4L GOSR1 GP6 GPATCH8 GPBP1 GPHN GPI GPLD1 GPR137 GPR137C GPRIN1 GPX4 GREB1 GRIA2 GRID2IP GRIN2A GRIN2C GRIN2D GRINA GRIPAP1 GRK2 GRK4 GRM3 GSK3A GSTA4 GSTCD GSTK1 GSTM2 GTF2H2 GTF2H2C GTF2I GTF2IRD1 GTF2IRD2 GTF2IRD2B GTF3C2 GUCY1A2 GUSB GVQW3 GYS2 H1-10 H1-4 H2AC6 H2AX H2AZ2 H2BC21 H4C3 H4C5 H4C8 HABP4 HACD1 HACD4 HARBI1 HARS1 HAT1 HCN4 HCRT HDAC10 HDAC3 HDAC8 HDAC9 HDGFL3 HEATR5B HECTD4 HEG1 HELQ HERC1 HERC4 HERC6 HEXD HFM1 HGSNAT HIBADH HIBCH HIPK1 HIPK4 HIVEP2 HLCS HM13 HMG20B HMGB1 HMGCL HMGN4 HMGN5 HMGXB4 HMOX1 HNRNPA0 HNRNPA2B1 HNRNPA3 HNRNPAB HNRNPF HNRNPH1 HNRNPH3 HNRNPK HNRNPL HNRNPU HP1BP3 HPCA HPCAL1 HPCAL4 HPRT1 HRH4 HS3ST3A1 HSD17B14 HSP90AA1 HSP90AB1 HSPA1A HSPA1B HSPA4 HSPA4L HSPA6 HSPA8 HSPA9 HSPB1 HSPB8 HSPD1 HSPE1-MOB4 HSPH1 HTR2C HTR5A HYAL1 IBTK ICA1 ICA1L IDNK IDS IDUA IER5 IER5L IFNLR1 IFRD1 IFT38 IFT52 IGF1 IGIP IGLON5 IGSF3 IKZF4 IL10RA IL17RC IL27RA IL3RA IL5RA IMMP1L INAFM1 INF2 INHA INO80D INPP5B INSR INTS14 INTS6L INTS9 INVS IPO5 IQCK IRF2BP1 IRF2BP2 IRF2BPL IRS2 ISG20L2 ITFG1 ITFG2 ITGA3 ITGB3BP ITGB8 ITM2B ITM2C ITSN2 IVNS1ABP JARID2 JAZF1 JHY JMJD1C JMJD6 JOSD2 JTB JUN KALRN KANK2 KANSL1L KAT6B KATNB1 KATNBL1 KAZN KBTBD6 KCNAB3 KCNH3 KCNJ3 KCNQ3 KCP KCTD12 KCTD6 KCTD9 KDM2B KDM3B KHDC1 KIAA0319L KIAA0930 KIAA1217 KIAA1328 KIAA1549 KIAA1755 KIF1A KIF21A KIF26B KIF2A KIF3C KIF5B KIF9 KIRREL3 KLC1 KLF12 KLF16 KLF8 KLHDC1 KLHDC10 KLHDC3 KLHL21 KLHL23 KLHL25 KLHL27 KLHL32 KLHL4 KLHL5 KLHL6 KLHL9 KMO KMT2B KMT2C KPNA5 KSR2 KTN1 KYAT1 KYAT3 L2HGDH L3MBTL4 LAGE3 LAMA5 LAMB2 LAMC1 LAMC3 LAMTOR4 LATS1 LCLAT1 LCP2 LDAH LDB1 LDLRAD4 LDLRAP1 LEMD2 LENG9 LETMD1 LGALS9 LGSN LHFPL5 LIMA1 LIN52 LIN54 LIN7C LINC02210-CRHR1 LINGO1 LLPH LMO4 LMOD1 LONP2 LONRF1 LPP LPXN LRATD2 LRCH3 LRFN3 LRIF1 LRP11 LRP6 LRP8 LRRC14 LRRC17 LRRC2 LRRC23 LRRC28 LRRC37A LRRC37A2 LRRC37A3 LRRC39 LRRC4B LRRC59 LRRC61 LRRC9 LRRFIP1 LRRIQ1 LRRK1 LRTM1 LRTM3 LSM4 LTBP2 LUC7L LUC7L2 LURAP1 LURAP1L LUZP1 LY6E LY6H LYPLA2 MACROH2A2 MAF1 MAGEC3 MAGEH1 MAK MAMDC4 MAN2C1 MAP1A MAP1LC3B2 MAP2 MAP2K4 MAP3K12 MAP3K13 MAP3K21 MAP3K3 MAP4K5 MAPK3 MAPK8IP1 MAPK8IP2 MAPKAPK5 MAPRE2 MAPRE3 MAST3 MAST4 MAT2A MAU2 MAZ MBD3 MBNL1 MBOAT2 MBOAT7 MBTPS2 MCEE MCF2L2 MCL1 MDH2 MEAK7 MED16 MEIOC MEIS2 MEPCE MERTK MESP1 METRNL METTL16 METTL21A METTL22 METTL24 METTL26 METTL27 METTL6 MFAP3L MFGE8 MFSD11 MFSD2A MFSD8 MGAT5B MIB1 MICALL1 MICU2 MID1IP1 MIF4GD MIIP MIPOL1 MKNK1 MKNK2 MLC1 MLF2 MLH3 MLXIP MLXIPL MMP16 MMP28 MMS19 MND1 MOAP1 MOB4 MOCS2 MORF4L1 MORF4L2 MORN1 MORN4 MPP7 MPV17 MRC2 MRFAP1L1 MRI1 MRNIP MROH1 MROH8 MRPL2 MRPL33 MRPL45 MRPL52 MRPS34 MRRF MRTO4 MSANTD4 MSH3 MSH4 MSTN MT-ATP6 MT-ATP8 MT-CO2 MT-CYB MT-ND1 MT-ND2 MT-ND3 MT-ND4 MT-ND4L MT-ND5 MTA2 MTCH1 MTCH2 MTFMT MTG2 MTHFD2 MTHFD2L MTHFR MTLN MTMR1 MTMR8 MTPN MTURN MUC12 MYEF2 MYL11 MYO19 MYO3B MYRF MYRIP N4BP2L1 NAA16 NAALADL2 NAB2 NAGLU NAIF1 NALCN NANOS1 NAP1L2 NAP1L3 NAPA NAPB NAV1 NCAM2 NCDN NCKAP5L NCOA2 NCOA7 NDN NDRG1 NDRG2 NDST4 NDUFA1 NDUFA3 NDUFAF7 NDUFB7 NDUFS7 NEBL NEFM NEK10 NEK9 NELFA NES NETO2 NEURL2 NEURL4 NF1 NFAM1 NFATC2 NFATC2IP NFS1 NFU1 NFX1 NHERF1 NHLH1 NHLRC3 NHP2 NHSL1 NICOL1 NID1 NIM1K NIPBL NIPSNAP1 NIPSNAP2 NIT2 NKRF NKTR NLGN3 NLN NMB NME4 NME5 NMNAT2 NOA1 NOL10 NOLC1 NOMO2 NOMO3 NOTCH2 NOX4 NOXA1 NPC1L1 NPHP1 NPHP4 NPIPA1 NPIPB11 NPIPB13 NPIPB3 NPIPB4 NPM2 NQO2 NR1D2 NR2C1 NR2F6 NRG1 NRG4 NRIP1 NRXN2 NSRP1 NSUN3 NT5DC2 NT5M NTN4 NTSR2 NUDC NUDT11 NUDT16L1 NUDT17 NUDT4 NUDT9 NUFIP2 NUP54 NUP85 NVL NYAP1 OCIAD2 ODAD3 ODF2 ODR4 OGFOD3 OGFR OGT OPCML OPN3 OPRD1 OSBP2 OSBPL10 OSBPL1A OSGEP OTOA OTUD7A OXCT1 OXR1 P2RX4 P3H1 P3H3 P3H4 P4HA1 P4HA2 P4HTM PAAF1 PACRG PAFAH1B1 PAFAH1B3 PAK1 PALM2AKAP2 PAM PAOX PAPOLA PARN PARP16 PARPBP PATJ PBLD PBRM1 PCBD1 PCBD2 PCBP1 PCED1A PCGF1 PCNX2 PCSK1 PCSK1N PCSK7 PCTP PCYOX1L PDE6B PDGFRA PDK4 PDP1 PDPR PDS5B PDSS1 PDZD4 PEA15 PECR PEF1 PEG10 PELP1 PER1 PEX14 PEX7 PFN1 PGAM1 PGAM5 PGAP1 PGAP2 PGBD1 PGK1 PGPEP1 PHACTR4 PHC1 PHC2 PHF10 PHF14 PHF3 PHF7 PHIP PHKB PHYHIP PI16 PIGB PIGL PIGT PIGU PIGZ PIK3CB PIK3CD PILRB PIM2 PINX1 PIP5K1A PIP5K1C PIPOX PISD PITPNM1 PITPNM2 PJA1 PKD2 PKP4 PLCD1 PLCG2 PLD5 PLEKHF2 PLGRKT PLIN3 PLOD1 PLPP1 PLPP7 PLPPR2 PLPPR5 PLXNB1 PLXNC1 PLXND1 PMP2 PNMA1 PNMA2 PNMA8A PNPLA1 PNPLA7 PNRC1 POC5 POLE POLE2 POLR2I POLR2J POLR2L POLR3A POLR3C POLR3K POM121 POM121C POMK POMZP3 POU2F1 POU6F1 PPID PPIL2 PPIL3 PPIP5K1 PPM1H PPP1R12B PPP1R14C PPP1R3C PPP1R3E PPP1R9B PPP2R3A PPP3CA PPP3CC PPP4C PPP6R2 PRDM5 PRDX6 PRELID3B PRIMPOL PRKCI PRKD1 PRKN PRKRIP1 PRMT5 PRMT7 PRMT8 PRMT9 PRNP PRPF38B PRPF40B PRPS1 PRPSAP1 PRR22 PRRT1 PRRT3 PRSS23 PRSS51 PRXL2B PSAP PSAT1 PSIP1 PSMB4 PSMC1 PSMC5 PSMD10 PSMD5 PSME2 PSMG4 PTGES3 PTMA PTMS PTOV1 PTP4A1 PTP4A2 PTP4A3 PTPN18 PTPN9 PTPRG PTPRN2 PTTG1 PURB PWWP3B PXDNL PXK PXN PYCR3 PYGO2 PYURF QKI QPCTL QRICH1 QTGAL QTRT1 RAB11B RAB11FIP2 RAB11FIP3 RAB1B RAB2A RAB39A RAB3A RAB3D RAB3GAP1 RAB6B RABEPK RABGAP1L RABL2A RACGAP1 RAD54L2 RAD9A RALYL RANBP10 RANBP2 RANGAP1 RAP2A RAPGEF2 RASA2 RASD2 RASGEF1B RASGRF2 RASSF2 RBFOX1 RBFOX2 RBKS RBM3 RBM4 RBM43 RBM6 RBMS2 RBPJ RCC1L RCC2 RCOR3 RCSD1 RDH11 RDX REC114 RELA RELB RETREG2 REV3L RFK RFT1 RFTN2 RFX3 RFX8 RGMB RGS2 RHBDD2 RHBDL2 RHOB RHOU RIF1 RIMS3 RIPOR2 RIPOR3 RLF RMDN2 RMND5A RMND5B RMP64 RND1 RNF11 RNF111 RNF115 RNF121 RNF149 RNF167 RNF182 RNF187 RNF207 RNF220 RNF38 RNF6 RNFT2 RNMT ROBO2 ROCK2 ROMO1 ROR1 RP1 RPL11 RPL13 RPL13A RPL18 RPL18A RPL27 RPL27A RPL28 RPL3 RPL32 RPL34 RPL35 RPL36 RPL37A RPL7A RPL8 RPLP0 RPLP1 RPLP2 RPRD2 RPRM RPS11 RPS12 RPS13 RPS15 RPS16 RPS17 RPS18 RPS2 RPS20 RPS23 RPS27 RPS27A RPS5 RPS6KA2 RPS6KB1 RPS8 RRH RSAD2 RSPH1 RTF1 RTKN RTL6 RTL9 RTN1 RTN4RL1 RUFY1 RUNDC3A RUSC1 RUVBL2 RYBP SALL3 SAMTOR SANBR SAP25 SARAF SARM1 SAT1 SBDS SBF2 SCAF11 SCARF2 SCIMP SCIN SCMH1 SCN2B SCN3A SCN3B SCNN1D SCOC SCP2 SCYL3 SDHAF4 SEC22A SEC61G SEC63 SECISBP2 SELENOW SELPLG SEMA4D SEMA4G SERGEF SERINC5 SERPINE1 SERPINE2 SERPINH1 SERTAD4 SESN3 SET SETDB1 SFI1 SFPQ SFT2D2 SFTPD SFXN4 SGMS1 SGSM2 SGTA SH2B1 SH2D3C SH3BGR SH3TC2 SHANK2 SHC2 SHC3 SHISA4 SHLD2 SHMT2 SHOC2 SHROOM4 SIAE SIAH3 SIL1 SIN3A SIPA1 SIPA1L1 SIRT4 SIRT5 SIX4 SKP1 SLBP SLC11A2 SLC13A3 SLC15A4 SLC16A10 SLC17A5 SLC22A17 SLC24A3 SLC25A12 SLC25A14 SLC25A17 SLC25A24 SLC26A3 SLC26A4 SLC27A3 SLC27A4 SLC29A4 SLC2A6 SLC30A1 SLC32A1 SLC35D4 SLC35G2 SLC35H1 SLC37A3 SLC38A1 SLC38A2 SLC38A7 SLC38A9 SLC44A2 SLC44A5 SLC49A4 SLC4A8 SLC4A9 SLC66A3 SLC6A8 SLC7A11 SLC7A5 SLC7A6 SLC7A8 SLC9A8 SLCO2B1 SLITRK5 SLX4 SMAD1 SMARCAL1 SMG6 SMIM13 SMIM14 SMN2 SMOC2 SMS SMYD3 SNAP25 SNAPC2 SNAPIN SNCA SNCB SNN SNRNP35 SNRNP48 SNRNP70 SNRPD2 SNRPN SNTB2 SNX12 SNX17 SNX24 SNX29 SNX3 SNX4 SNX6 SNX8 SOD1 SOS1 SOS2 SOWAHA SOX15 SOX2 SP140 SP140L SPACDR SPAG16 SPARCL1 SPATA22 SPATA7 SPDYA SPDYE1 SPDYE16 SPDYE2 SPDYE3 SPDYE5 SPESP1 SPG11 SPG7 SPIDR SPIN1 SPINDOC SPPL2B SPR SPRYD3 SPTBN4 SPTSSB SQOR SRD5A3 SRGAP2 SRGAP2B SRPK2 SRRM3 SRRM4 SRSF12 SS18L1 SSH2 SSR4 SSTR2 SSTR3 ST13 ST18 ST3GAL6 ST6GALNAC5 ST7 ST8SIA3 STAMBPL1 STAT3 STAT4 STEAP1B STIP1 STRADB STS STUB1 STX8 SUGP1 SUGT1 SULT1A1 SUMF1 SUMF2 SUMO3 SUN1 SUN2 SUN3 SUPT4H1 SVOP SYCP2L SYN1 SYT11 SYT12 SYT14 SYT16 SYT3 SYT4 SZT2 TAF1 TAF15 TAF4B TANGO6 TANK TAOK1 TARBP1 TARS2 TATDN3 TBC1D19 TBC1D25 TBC1D9 TBL2 TBPL1 TBX6 TCAIM TCEAL9 TCF7 TCP1 TCTA TCTN2 TCTN3 TEAD1 TECPR1 TECPR2 TECR TEDC1 TENM2 TENM3 TENT4B TEX14 TFCP2 TFDP2 TFR2 TGFB2 TGFBR3L THAP11 THAP8 THEM4 THRA THY1 TIMM23B TIPIN TIRAP TK2 TLE1 TLE2 TLE5 TMA7 TMC6 TMC7 TMCC1 TMEM108 TMEM123 TMEM132B TMEM134 TMEM143 TMEM150C TMEM163 TMEM185A TMEM223 TMEM231 TMEM266 TMEM273 TMEM39B TMEM44 TMEM47 TMEM62 TMEM79 TMEM81 TMTC2 TMTC4 TNFSF13B TNIK TNRC6A TNRC6B TOB1 TOLLIP TOMM22 TOMM34 TOP1MT TOP3A TPI1 TPK1 TPM3 TPPP TPR TPRG1L TPT1 TRAF2 TRANK1 TRAPPC12 TRDN TRIL TRIM22 TRIM26 TRIM56 TRIM9 TRIO TRIP4 TRMT10B TRMT61B TRMT9B TRNT1 TRPC1 TSC1 TSC22D3 TSHZ1 TSPYL1 TSPYL4 TSR1 TSR3 TTC14 TTC21A TTC23L TTC39C TTC8 TTC9B TTF1 TTI1 TTLL1 TUBA1B TUBB TUBB4A TUBGCP5 TVP23A TVP23B TXNDC11 TXNDC16 TXNRD3 TYSND1 TYW1 U2AF1 UACA UBA52 UBAC2 UBALD1 UBALD2 UBAP2 UBB UBC UBE2B UBE2D3 UBE2D4 UBE2E2 UBE2E3 UBE2O UBE2Z UBE3B UBE3C UBE4B UBL3 UBL5 UBQLN2 UBQLN4 UBXN6 UCHL1 UEVLD UGGT2 ULK4 UNC45A UNC79 UNC80 UNKL UPF3A UPP1 UQCC1 UQCC4 UQCR10 UQCR11 USF2 USO1 USP22 USP40 USP44 USP47 USP49 USP53 USPL1 UTP14A UTP18 UTP23 UVSSA VAPA VAV1 VEZF1 VEZT VGLL3 VIPAS39 VMA21 VMP1 VPS16 VPS26C VPS35L VPS39 VPS45 VPS53 VPS9D1 VWA5B2 VWCE WAC WARS2 WASHC2C WBP2 WBP2NL WDPCP WDR31 WDR59 WDR73 WDR74 WDR75 WDR81 WDR82 WDR90 WHRN WIPF1 WIPF2 WIPF3 WLS WNK1 WNT7B WSB1 WWC2 XAF1 XKR4 XPC XPO1 XPO6 XRCC2 XRCC4 XYLB XYLT1 YEATS2 YJEFN3 YJU2B YOD1 YPEL3 YWHAB YWHAG YWHAH YWHAZ ZBED11 ZBED4 ZBTB18 ZBTB22 ZBTB24 ZBTB33 ZBTB37 ZBTB48 ZC3H12B ZC3HC1 ZCCHC12 ZCCHC24 ZDHHC1 ZDHHC14 ZDHHC21 ZDHHC23 ZFAND2A ZFAND5 ZFP14 ZFP2 ZFP36L2 ZFP37 ZFP64 ZFP90 ZFR2 ZFYVE16 ZFYVE28 ZGRF1 ZIM2 ZKSCAN1 ZMYND10 ZMYND19 ZNF112 ZNF134 ZNF136 ZNF14 ZNF148 ZNF16 ZNF18 ZNF19 ZNF214 ZNF248 ZNF251 ZNF254 ZNF26 ZNF275 ZNF281 ZNF319 ZNF329 ZNF346 ZNF358 ZNF365 ZNF396 ZNF398 ZNF449 ZNF483 ZNF488 ZNF496 ZNF497 ZNF518B ZNF532 ZNF534 ZNF562 ZNF573 ZNF574 ZNF608 ZNF609 ZNF638 ZNF641 ZNF658 ZNF7 ZNF701 ZNF706 ZNF71 ZNF714 ZNF721 ZNF74 ZNF75A ZNF76 ZNF780B ZNF785 ZNF79 ZNF805 ZNF821 ZNF823 ZNF839 ZNF90 ZNHIT1 ZRANB3 ZSCAN31 ZSCAN5A ZWILCH ZXDB ZZEF1

Column: 41467_2023_37437_MOESM13_ESM.xlsx-t_IN_APOE-Unnamed_0; 41467_2023_37437_MOESM13_ESM.xlsx-t_IN_APOE-gene
Caption: each cell type. Conversely, TREM2 samples have more overexpressed than underexpressed genes (Supplementary Datasets **10**)  Supplementary Dataset 10
Genes (18): CACNA1A CAMKMT CHD7 CHRM3 CNR1 FAIM2 FAT4 GALNTL6 GRM7 KCNIP4 LINGO2 MCTP2 NCKAP5 PPP1R1C PTH2R RIMS2 STARD13 TF

Column: 41467_2023_37437_MOESM13_ESM.xlsx-v_Oligodendrocytes_TREM2vsCO-Unnamed_0; 41467_2023_37437_MOESM13_ESM.xlsx-v_Oligodendrocytes_TREM2vsCO-gene
Caption: each cell type. Conversely, TREM2 samples have more overexpressed than underexpressed genes (Supplementary Datasets **10**)  Supplementary Dataset 10
Genes (283): ABR ABTB3 ACOXL ACTR8 ADAMTS10 AGGF1 AGTPBP1 AIDA ANGPT1 ANKRD29 ANLN ARGLU1 ARHGAP21 ASB4 ATF7 ATF7IP ATM ATP5MK ATP6V1G2 AUNIP B3GALT2 B3GALT9 BAIAP3 BRDT BTN3A3 C21orf91 C8orf34 CALCOCO1 CALM2 CATSPERB CBX1 CCDC110 CCDC178 CCDC47 CCDC9 CCT4 CD58 CDC25C CDH12 CDH7 CDKL2 CFAP298 CHADL CHD3 CHD9 CHURC1 CIT COL12A1 COL21A1 COL26A1 COL4A4 CPA6 CPNE4 CTAGE1 DCAF11 DCTN1 DHX16 DHX34 DIAPH3 DNAH11 DRC10 DRP2 DYNLT2 EFCAB3 EFCAB7 EIF3G EPB41L4A EVI2A FAHD2B FERMT3 FHAD1 FMO5 FRG1 FRMD5 FRMPD3 GDI2 GLUD2 GNB3 GNRHR GPATCH11 GPC3 GPN3 GPR108 GRB14 H1-4 H2AC20 HEMK2 HMGXB3 HP1BP3 HSPB8 HSPE1 HTR2C IDS IFI35 IGSF1 IL1RAPL2 IMPG1 INPP1 IRAK1BP1 JRKL KCNMB3 KIAA1586 KIAA2012 KLHL11 LACC1 LAMA1 LAMA3 LBHD1 LCNL1 LDHD LEKR1 LENG1 LEO1 LMTK1 LPL LRP2 LRRC63 LRRK1 MAGI3 MAMSTR MAP1LC3B2 MAP3K20 MAP7 MARCHF11 MARCOL MCOLN1 METTL18 MITD1 MRPL21 MRPL22 MRPL47 MRPL58 MRPS31 MRPS5 MSANTD3 MSH6 MT-ATP6 MT-CO1 MT-CO2 MT-CO3 MT-CYB MT-ND4 MTREX MYBPHL MYH3 MYO18B NASP NDUFB2 NDUFC1 NETO1 NRDC NSDHL NXN OPRM1 PAOX PAXBP1 PCDHB2 PDE8A PGM5 PI15 PIK3C2G PLCG2 PLXDC1 PLXNB3 POGZ POPDC3 PPFIA4 PPM1G PRPF6 PRRG1 PSIP1 PSMC5 PTH2R PTK7 PTPRB PTPRO PTPRQ PWWP2A RAP1GAP2 RASGEF1B RASSF4 RBIS RBM48 RBPJ RCN3 RENBP REXO4 RFC4 RIPOR2 RNASEH1 RNASEH2C RP1 RPL11 RPL13A RPL3 RPL34 RPL38 RPLP2 RPS12 RPS15A RPS18 RPS27 RPS3A RSBN1L RSPH14 RSPO4 RYR1 SAP30 SATL1 SEMA3A SETD4 SFR1 SH2D6 SIK3 SLC26A3 SLC26A8 SLC26A9 SLC27A6 SLC29A1 SLC30A10 SLC35F2 SLC47A1 SLC9A2 SMARCA5 SMDT1 SNRNP27 SNTG2 SPAG6 SPECC1L SPEG SPINK9 SPRYD7 SRSF1 SS18L2 ST3GAL5 STAT6 STOX1 STX4 SURF1 TAF7 TARS3 TCERG1L TCF24 THAP9 THSD4 TIPE1 TK1 TLN1 TMEM140 TMEM177 TMEM242 TMEM278 TMPO TPR TPTE TRDN TRIM52 TRIM73 TSPOAP1 TSPYL2 TTC6 UBE2A UNC5A USP47 USP48 VIPR1 VSIR VWA3B WASHC1 WDPCP ZBED8L ZBTB47 ZDHHC1 ZFC3H1 ZFP3 ZFP37 ZNF221 ZNF34 ZNF460 ZNF572 ZNF585B ZNF607 ZNF708

Column: 41467_2023_37437_MOESM13_ESM.xlsx-y_Oligodendrocytes_APOE-Unnamed_0; 41467_2023_37437_MOESM13_ESM.xlsx-y_Oligodendrocytes_APOE-gene
Caption: each cell type. Conversely, TREM2 samples have more overexpressed than underexpressed genes (Supplementary Datasets **10**)  Supplementary Dataset 10
Genes (29): ART3 ATP2B3 CAV2 CENPA DTX3L DUSP14 ETNPPL FANCE GRID2 JAG2 JUNB LHFPL3 NBPF14 NCAN NCKAP5 NPM2 PARS2 PIM1 RAB3IL1 RBM39 RCC1 SLC39A1 SLC50A1 SLC61A1 SON TIAL1 TOX2 WIF1 ZDHHC23

Column: 41467_2023_37437_MOESM13_ESM.xlsx-z_OPCs_sADvsCO-Unnamed_0; 41467_2023_37437_MOESM13_ESM.xlsx-z_OPCs_sADvsCO-gene; 41467_2023_37437_MOESM16_ESM.xlsx-d_sADvsCO_geneOverlaps-OPC
Caption: each cell type. Conversely, TREM2 samples have more overexpressed than underexpressed genes (Supplementary Datasets **10**)  Supplementary Dataset 10
Genes (21): ARHGEF6 ASTN2 BMERB1 CHAF1A FKBP5 FOXO1 HMGA2 HNRNPL KDM5D KDM6A KIAA1958 LOC102724023 NEURL1 RFX8 RPUSD4 SEPTIN4 SLC2A4RG ST6GALNAC3 TEKT1 TMEM106A WIF1

Column: 41467_2023_37437_MOESM13_ESM.xlsx-aa_OPCs_TREM2vsCO-Unnamed_0; 41467_2023_37437_MOESM13_ESM.xlsx-aa_OPCs_TREM2vsCO-gene
Caption: each cell type. Conversely, TREM2 samples have more overexpressed than underexpressed genes (Supplementary Datasets **10**)  Supplementary Dataset 10
Genes (292): ABCC3 ABCC8 ACOX3 AEBP1 AEN AFF4 AFG3L2 AGFG2 AGT AIG1 AKAP12 ALDH1L1 ANKAR ANKRD36C ANKS1B ANO3 AP1S2 APBA2 APIP APOL2 ARHGEF28 ARL6IP5 ATF3 ATP10A ATP10B ATP1B3 ATP6V0B ATXN7L3B AZGP1 B4GAT1 BAIAP2 BCAT2 BCL2L1 BCL6 BEND6 BGN BMP8A BRD1 BRD4 C16orf95 C1QBP C1orf198 C2CD2 CACNA1E CAMK2D CAMTA1 CAPN2 CASTOR2 CAV1 CAV2 CBFB CCDC47 CCNQ CD58 CD81 CEP112 CHI3L1 CIT CLEC16A CLU CNMD CNTNAP2 COG2 COL18A1 CSMD2 CSPG5 CSRNP1 DHX16 DIP2C DISC1 DLEU7 DLG5 DNAJC5 DNER DSCAM DST DTNB ECE1 EHMT2 ELL2 ENO2 EPN2 ERBIN FADS1 FAM107A FANCC FBXO2 FBXO31 FCHSD2 FKBP5 FNDC3A GABRB2 GABRG3 GADD45B GALNS GALNT10 GBP2 GCDH GID4 GNA12 GRIK3 GSG1L GTF2IRD1 GYPC HCN3 HELZ2 HERC2 HMGXB3 IGSF3 ING5 INHBA ITGA10 ITPKB KATNIP KCNH8 KCNJ11 KCNJ9 KDM2A KIF3A KIF5C KIF7 KLF13 LDHA LMOD1 LPP LRRC37A3 LYST MAD1L1 MAGI1 MAP1LC3B2 MAP2K3 MAP7D1 MARCHF3 MFSD2A MICALL2 MID2 MKLN1 MLANA MLIP MT1M MTDH MTHFD2 MTSS2 MYOT NAALADL2 NAPEPLD NASP NAV1 NCALD NCDN NCKIPSD NCOA1 NDUFAB1 NFIC NIBAN2 NLGN3 NPAS2 NUAK1 OPCML OSBPL1A P4HA2 PAK2 PARVB PCDHB12 PDE4D PDGFRB PDK1 PDPN PFKFB3 PFKP PIEZO1 PIP4K2A PITPNC1 PITPNM2 PLEKHA5 PLIN3 PLPPR1 PMEPA1 POR PPARA PPIB PPP1R3B PPP2R2B PREX1 PRKCB PRRC2B PRXL2A PSMB3 PTH1R PTPN13 PTPRD PVR PYGB QSOX2 RANBP6 RARRES2 RASD1 RASGEF1A RASGEF1B RBFOX1 RCAN2 RCN1 RETREG1 RGS4 RHOU ROM1 RPGR RPL3 RPS27 RPTOR RRP36 RTN1 SCD5 SCG2 SCN1A SEC13 SEC14L2 SEMA7A SERPINF2 SETD2 SEZ6L SGK3 SH3GL3 SHISA9 SHROOM4 SLA SLC16A1 SLC1A3 SLC22A23 SLC24A2 SLC26A3 SLC29A2 SLC35D2 SLC38A2 SLC39A11 SLC47A2 SLC6A12 SLC6A6 SLC8B1 SNED1 SOCS4 SORBS1 SORT1 SPAG1 SPARCL1 SPATA12 SPATA31H1 SPC25 SPECC1 SPOCK1 SRPX SSR4 STAT6 STK32B STYXL1 SUSD4 SYNM TAFA2 TAP1 TEP1 TIAM1 TIMP1 TK2 TMCC3 TMEM132B TPGS1 TRAP1 TRIM73 TSC22D1 TTBK1 TVP23A UBE2D2 UNC5A UNC79 USP34 UST VARS1 VDAC1 VPS13C WDFY3 WDR73 XKR4 ZBTB16 ZBTB21 ZBTB46 ZDHHC14 ZMAT1 ZMAT4 ZNF217 ZNF35 ZNF696 ZNF708
